Paper: PMC10257815
Gene lists read by software from the paper's tables and supplementary files (Rummagene). Names were converted to human gene symbols, whatever the organism studied; row order is not kept.

Column: NIHMS1903390-supplement-3.xlsx-Data-Ref_Genotype
Caption: replicates (File S1). We also analyzed the unfiltered dataset and the results generally agreed (**File S2**)
Genes (18): CAT TAT AGA CGA QPCT FLVCR2 MPG SFXN1 GUCY2C GLS TGM2 TSHZ1 GLYAT AGT PCYT1A ITGA2B FBN2 GGCT

Column: NIHMS1903390-supplement-2.xlsx-Data-Ref_Genotype
Caption: in at least one of the replicates and activities were averaged for technical replicates (**File S1**)
Genes (14): AGT PCYT1A GLYAT AGA TSHZ1 TAT GUCY2C SFXN1 CAT TGM2 FLVCR2 QPCT GGCT CGA
